Paper: PMC11277114
Source: Rummagene, which extracts columns of genes from supplementary tables. Genes are given as human symbols even where the study used another organism, and not in the table's order.

Column: ijms-25-07681.nxml-Table_3-Gene_Symbol
Genes (22): ADAMTS17, ADCY8, ARHGEF10, CLEC1B, CTNNBL1, GLRX5, L3HYPDH, L3MBTL4, LGALS14, NBPF8, NDUFA10, OSBPL9, OTOF, PKD1L3, PKP2, PLEKHM3, SH3BP2, SLC19A1, SULF2, TAFA5, TANGO2, ZZEF1
